Gene lists read by software from the paper's tables and supplementary files (Rummagene). Names were converted to human gene symbols, whatever the organism studied; row order is not kept.

Genes (137): LCN1, ZEB1, SHC1, FOXO1, PDK1, CAV1, ALK, STAT6, CDKN1A, MT-CO2, ITGB1, TNFSF11, NCOA2, ATG3, TWIST1, JAK1, ITGA5, YWHAZ, AR, PRKAB1, ATM, SERPINA1, BAD, BCL2L1, HDAC6, IGF1R, EP300, ATG7, MET, CTBP2, TSC2, TP53, LAMC2, PTEN, ITGAV, CASP3, PTK2, ILK, HIF1A, EGFR, CDKN1B, SRC, CHEK2, BRCA2, PIAS1, PIK3CA, BRAF, ESR1, BECN1, LRP6, KDR, MAP1LC3A, MTOR, SOX2, CDH1, ALDH1A1, JUN, SOCS1, RET, EZH2, CCNC, WNT5A, CTNNB1, NOTCH1, CHEK1, CHAF1A, MKI67, SMAD2, PRKAA1, RB1, TJP1, MAP2K1, PHF8, CREBBP, DKK1, MAPK8, ATG12, STAT3, BAX, MAP2K6, YAP1, RPS6KB1, MAP1LC3B, ERBB3, GATA3, CDH2, ALDH2, MYC, S100A4, SNAI2, AXL, CLDN1, PDGFRA, MED23, MMP9, BRCA1, CASP7, ASH2L, ITGB4, STAT2, KIT, HDAC4, ITGB3, FBXO11, SIN3B, MED12, SOX9, HDAC1, NCOA1, NFKBIA, EPAS1, NCOA3, PPP1R10, CYP19A1, PGR, S100A7, VIM, FOS, SRD5A1, HDAC3, FGFR1, ATR, CD24, SOCS3, ITGA4, STAT4, PDGFRB, FOXK2, STAT5A, STAT1, ANXA1, BAK1, MED1, CLDN7, BCL2, ERBB2, KLF4
Column: NIHMS777400-supplement-supp_table1.xlsx-Raw-Unnamed_2
Caption: performed reverse phase protein array (RPPA) analysis of 200 (phos-)proteins covering major signaling pathways (**Supplementary Table 1**)

Paper: PMC4884142
